Source: Rummagene, which extracts columns of genes from supplementary tables. Genes are given as human symbols even where the study used another organism, and not in the table's order.

Genes (20): ADORA2A, CCL2, CD274, CD276, CD4, CTLA4, CXCR4, HAVCR2, ICOS, ICOSLG, IL10, IL1A, IL6, LAG3, PDCD1, PDCD1LG2, TGFB1, TNFRSF4, TNFRSF9, TNFSF4
Column: Table_1.xlsx-Table_S2-Table_S2_Twenty_immune_checkpoints_in_research
Caption: the following analyses ( Figure S1 ), and their clinical characteristics are described in **Table S1**  Click here for additional data file

Genes (159): AIFM1, ALOX15, BAX, BCL2, BID, BIRC2, BIRC3, CAMK2A, CAMK2B, CAMK2D, CAMK2G, CAPN1, CAPN2, CASP1, CASP8, CFLAR, CHMP1A, CHMP1B, CHMP2A, CHMP2B, CHMP3, CHMP4A, CHMP4B, CHMP4C, CHMP5, CHMP6, CHMP7, CYBB, CYLD, DNM1L, EIF2AK2, FADD, FAF1, FAS, FASLG, FTH1, FTL, GLUD1, GLUD2, GLUL, H2AB1, H2AB2, H2AB3, H2AC1, H2AC11, H2AC12, H2AC13, H2AC14, H2AC15, H2AC16, H2AC17, H2AC18, H2AC19, H2AC20, H2AC21, H2AC25, H2AC4, H2AC6, H2AC7, H2AC8, H2AJ, H2AX, H2AZ1, H2AZ2, HMGB1, HSP90AA1, HSP90AB1, IFNA1, IFNA10, IFNA13, IFNA14, IFNA16, IFNA17, IFNA2, IFNA21, IFNA4, IFNA5, IFNA6, IFNA7, IFNA8, IFNAR1, IFNAR2, IFNB1, IFNG, IFNGR1, IFNGR2, IL1A, IL1B, IL33, IRF9, JAK1, JAK2, JAK3, JMJD7-PLA2G4B, MACROH2A1, MACROH2A2, MAPK10, MAPK8, MAPK9, MLKL, NLRP3, PARP1, PGAM5, PLA2G4A, PLA2G4B, PLA2G4C, PLA2G4D, PLA2G4E, PLA2G4F, PPIA, PPID, PYCARD, PYGB, PYGL, PYGM, RBCK1, RIPK1, RIPK3, RNF103-CHMP3, RNF31, SHARPIN, SLC25A31, SLC25A4, SLC25A5, SLC25A6, SMPD1, SPATA2, SPATA2L, SQSTM1, STAT1, STAT2, STAT3, STAT4, STAT5A, STAT5B, STAT6, TICAM1, TICAM2, TLR3, TLR4, TNF, TNFAIP3, TNFRSF10A, TNFRSF10B, TNFRSF1A, TNFSF10, TRADD, TRAF2, TRAF5, TRPM7, TYK2, USP21, VDAC1, VDAC2, VDAC3, VPS4A, VPS4B, XIAP, ZBP1
Column: Table_1.xlsx-Table_S3-Table_S3_The_detailed_information_of_159_Necroptosis-related_genes
Caption: the following analyses ( Figure S1 ), and their clinical characteristics are described in **Table S1**  Click here for additional data file

Paper: PMC9806237
